Paper: PMC8867832
Gene lists read by software from the paper's tables and supplementary files (Rummagene). Names were converted to human gene symbols, whatever the organism studied; row order is not kept.

Column: 13578_2022_759_MOESM5_ESM.docx-0-Primers
Caption: the Reverse Transcription Kit (Takara, JP). RT-qPCR was conducted by SYBR Green Master Mix (#43091**5**)  Additional file 5: Table S1. Primers for RT-qPCR. Table S2. Clinicopathological correlations of YTHDF1 expression in breast cancer
Genes (11): CCNE1, CCNB1, FZD5, CCNE2, FZD9, YTHDF1, SRC, ASNS, ENY2, FOXM1, FZD7
